Paper: PMC10740899
Gene lists read by software from the paper's tables and supplementary files (Rummagene). Names were converted to human gene symbols, whatever the organism studied; row order is not kept.

Column: biomedicines-11-03294.nxml--Gene_Symbol
Caption: genes were TNFSF10 (TRAIL), SUCLA2, NAE1, PDCL3, OSBPL5, FCGR2C, SELE, CEP63, ST3GAL3, and C4orf3 (**Table 2**)  The 10 most up-regulated genes in the infarct area, according to the fold changeTNFSF10 (TRAIL)SUCLA2NAE1PDCL3OSBPL5FCGR2CSELECEP63ST3GAL3C4orf3
Genes (9): FCGR2C SELE CEP63 NAE1 SUCLA2 ST3GAL3 OSBPL5 PDCL3 ARLN
